Paper: PMC12817777 (part 1 of 2)
Source: Rummagene, which extracts columns of genes from supplementary tables. Genes are given as human symbols even where the study used another organism, and not in the table's order.

Column: 13073_2025_1573_MOESM1_ESM.xlsx-Table_S2-Unnamed_3
Genes (965): SULT1A1, ASMTL, ALDH9A1, PYGB, AUH, SMS, GGACT, CAT, TGDS, ENPP2, CBR4, OAT, DTWD1, MT-CO1, B4GALT7, AGK, CYP8B1, PRKG1, AMY1A, PORCN, PMVK, FMO3, CYP27A1, SCLY, NQO1, PFKFB1, CYP21A2, HPGDS, DLAT, LDHD, GLUL, CYP2R1, GMPR, ENOPH1, COQ2, ACOD1, PARP1, MSMO1, MTHFR, CARNMT1, CYP2U1, PNMT, MRPL58, SCD5, BDH2, ISYNA1, ACOT12, PGM1, B3GAT1, EBP, CDO1, PRKAA1, MSRB1, CTH, CAD, PSTK, SUCLG1, OXCT1, GCNT1, SELENOT, MINPP1, MANBA, CYP1A1, SETDB1, ENPP4, PNPT1, TRDMT1, ENTPD1, TYW1B, MAT1A, GANC, AKR1C3, FADS2, EXT1, CDKAL1, PTGS1, ALDH6A1, ADHFE1, HCCS, IDNK, CMTR2, POMGNT2, CAMKMT, AGA, TUT1, HPRT1, EPHX3, DGLUCY, LSS, MCAT, PFAS, CP, ARSB, L3HYPDH, HMGCS1, NSUN2, ABHD17A, SMPD1, ACOT4, PON1, OGDH, ADI1, IDUA, TRMT2A, OPLAH, PCIF1, DOLPP1, AGPS, SARDH, AKR1E2, NDUFS1, UGDH, GNPAT, PLOD3, AOAH, G6PD, SGPL1, METTL1, MGAT5, GCAT, TTL, NPL, OGA, MLYCD, DHDDS, FPGS, PHYKPL, GNPTAB, DCLRE1A, HMGCLL1, GPHN, ALG10, ASS1, GPAM, GART, GLB1, B3GALNT2, SULT1E1, TRNT1, CES1, CHST14, CHST15, ALDH3B1, SQOR, CDIPT, CYP11B1, MPST, GYG2, PTEN, A4GALT, GSS, ANPEP, TPMT, TENT2, HADHB, ME3, TYMP, ACSL1, NAGK, PCYOX1, GALT, ART1, CYP11B2, PI4K2A, DHDH, NADSYN1, PCMT1, ALG3, ACYP1, DOHH, GLDC, BDH1, GYS1, BLVRB, GPLD1, BCHE, CBR1, SPR, ALDH1L1, PPCS, AACS, AS3MT, DGAT1, GPT, DEGS1, SRR, PNKP, IPPK, PHKG1, ACSS1, GALK2, B4GALT1, FPGT, KHK, TYW2, PRMT1, PPA2, KMT2A, NAXE, TKTL1, DPYS, CPT1A, TDO2, SELENBP1, SGSH, SEPSECS, SDS, RRM1, MIF, B4GALNT1, CYP2J2, BTD, DBT, HPD, ACAT2, ALOX15, CYP17A1, AKR1B1, DDC, ALOX5, PDK1, FASN, PCCA, FECH, ARSA, CMAS, EDEM3, DHCR24, GLYAT, SUGCT, AGXT, ALDH8A1, NAGS, IMPA1, UMPS, A3GALT2, PTDSS1, CA12, CSAD, TECR, ALG2, ASMT, AK9, CERS3, GRK2, TRMT5, DPH5, UGT1A10, CBR3, KMT5B, GUK1, DAO, PECR, DMGDH, TPH1, POMT1, DERA, PRMT5, AHCYL2, GMDS, HPGD, DTYMK, L2HGDH, F13A1, PHPT1, CRYL1, DPH6, CA1, MTHFD1, GNS, ALPP, CNDP1, SRM, GNE, PDHA2, CPS1, ITPK1, NUDT1, AGXT2, ATIC, FAAH, CYP4F2, ECHDC1, LOXL2, AKR1B10, PIK3C2A, B4GALNT3, B3GNT2, GGH, DSE, ALAD, GDPGP1, PIP4P1, SUOX, AFMID, GMPS, FARSA, ATE1, PPOX, LPIN1, UROS, NUDT18, CREBBP, PARK7, ACO1, ACY3, UROC1, ATAT1, ADO, QTRT1, GOT1L1, FBP1, SC5D, B3GNT5, HSD17B4, KDSR, THTPA, TALDO1, HACL1, ADA2, DHCR7, ACLY, B3GNT6, MGAT3, GSTO1, HEMK1, PGGHG, ACSM2A, GALK1, PSAT1, ITPKA, AWAT1, ARG1, ENOSF1, ASPA, ASNS, ACADS, PGS1, FUT8, GDPD5, CBS, ADH7, LIPT2, COASY, PAOX, H6PD, NMNAT1, HGSNAT, RPE65, MTRR, AMT, VNN1, PRMT7, CYP11A1, FUT1, DOLK, GNPNAT1, CEMIP2, ASH1L, PHOSPHO1, ABAT, ADK, TYW5, NAGPA, DIO3, BHMT2, GFPT1, PEMT, DBH, MSRA, AMDHD2, CANT1, GRHPR, DEGS2, GGT1, ACOT8, B3GALT4, KDM2A, PTPMT1, MAOA, LACC1, GLUD1, CKB, ADAT2, EPHX1, PAFAH2, GGPS1, GSR, PPIP5K1, IVD, PADI1, XDH, GALM, PGM2, GLYCTK, GAMT, CYP2S1, HIBCH, COX10, RIMKLB, KYNU, HAL, GK2, UPP1, CHST3, DLD, AMPD1, BST1, ABL1, MICAL1, HSD11B1, FDFT1, SQLE, CYP7A1, MAN2B1, TAT, HYKK, AK1, NANS, TK1, KDM1A, MAN2A1, NOTUM, HDC, MGMT, QDPR, HAAO, FADS1, EPX, HGD, NUDT16, DUOX1, ALAS2, AANAT, IPMK, PDE10A, QRSL1, ABHD12, FOLH1, NANP, CDK11A, HOGA1, TP53I3, CERS5, GMPPB, CARNS1, PDP1, JMJD7, PSPH, RGN, METTL18, PDSS2, CYB5R1, GAPDHS, TPI1, LIAS, HS3ST1, RXYLT1, PLPP6, ALKBH1, HLCS, HDAC10, AMDHD1, ALG6, PFKL, FAR1, DPYD, NFS1, DNM1L, PC, POLR2A, PUDP, PDE6H, HAGH, GALE, PTS, IDH1, PHOSPHO2, ABHD2, ACADM, HKDC1, AWAT2, CYP51A1, ME2, TYR, GLA, ACER1, P3H1, FUOM, ACADVL, HIBADH, PRDM9, POGLUT1, PHYH, HDDC3, MAP2K1, NAT8, CYP46A1, TXNRD1, DPH1, CLK1, EZH1, FUCA2, MGAT1, DDAH1, AKR1C1, FGGY, FLAD1, PGM3, TYMS, AKR1A1, SEPHS1, CS, PPP1CB, PRDM2, ESD, MTFMT, PRKACA, CYP3A4, HMGCR, IP6K1, TGM2, ADH1A, SRD5A3, PRDX1, ARSK, CMTR1, GGCT, B3GALT6, DCPS, SHPK, PDF, STT3A, HMOX1, UGP2, PIGA, TM7SF2, MOCS2, KDM8, PGLS, ETFDH, DIO1, CHDH, RDH16, POMK, ADPRM, PKM, LCT, MOCS1, SIAE, NAT1, PNPO, ALK, AGMAT, PGP, AOX1, NMT1, MACROD1, SULT1C3, LTA4H, CYP27B1, GDE1, ACACA, MIOX, ACSBG2, UXS1, CDK12, FTCD, DIMT1, ELOVL1, SLC27A2, GDPD2, BHMT, COQ7, IDS, EHHADH, CHPF2, ICMT, PTGR1, GUSB, CGAS, CYP27C1, NAAA, OSGEP, PCBD2, NSDHL, NSD1, B3GALNT1, CEPT1, CNP, NTAN1, EIF2S3B, GLCE, HADHA, HAS1, GSTZ1, MTHFS, AK3, PRKCA, TPO, TREH, MOGS, MAP3K10, GNPDA1, DPAGT1, NAXD, HACD1, AASS, B3GALT1, CRAT, PMM1, PUS1, NT5C2, LIG1, CDS1, MPI, SOAT1, NCEH1, GALNS, SCP2, ACOX2, PYCR1, ADCY1, PCYT1A, PLA1A, DCTD, NMRK1, DHODH, PGD, CDK5RAP1, TXNDC12, RNGTT, ABO, NOS1, STEAP4, EPHX2, EOGT, NEU1, KDM5A, OTC, LPL, KDM4A, GCDH, CASD1, CERS2, HS3ST2, TYW3, MVD, ASRGL1, PIPOX, MGAM2, GLO1, ETNPPL, GPX4, ALG8, PPAT, IL4I1, RETSAT, PGK1, SDHA, PHGDH, TH, GBE1, STS, ENO4, NXN, PISD, CDADC1, HYI, SI, GPD2, CYP24A1, IYD, COQ5, HMBS, FASTK, MMACHC, CRLS1, ALDH5A1, FHIT, AKR1D1, LIPC, SPHK1, IDH3A, RIMKLA, HSD3B1, DDT, PDE11A, ACVR1B, GRK1, PAH, YRDC, IMPDH1, FAH, PLD1, XYLB, PCK1, SULT2A1, CYP2C9, DCTPP1, MCEE, NAMPT, CRYM, IDO1, CHST11, CYP39A1, FDXR, CD38, PIP4K2A, ASPNAT, TMEM86B, PCYT2, DDX20, CHAC1, PANK1, LCAT, TST, ALG13, NNMT, GDA, SPTLC1, RTCA, NQO2, RFK, AASDHPPT, MOCOS, BAAT, MTR, NOCT, NIT2, CHUK, B3GNT3, GLYATL1, CLYBL, HNMT, AGL, LFNG, INPP1, AGMO, LPGAT1, SORD, ODC1, MYLK2, COLGALT1, PPCDC, D2HGDH, ACE2, MVK, GGCX, ALG11, HSD3B7, CAMK1, MCCC1, PIR, NT5C3A, SMOX, PRODH2, PTGIS, HS3ST3A1, AOC1, CHKA, PDXK, CHSY1, TKFC, TPK1, ACADL, RPEL1, ALDH3A1, VKORC1, PRPS1, FUT3, CSGALNACT1, RNMT, NUDT14, GNMT, ALDH18A1, NUDT5, UAP1, SGMS1, ZMPSTE24, LAP3, INMT, RENBP, DCXR, ALG12, ALDOA, RNLS, MRI1, SUMF1, GPD1L, ALPL, UGT8, CYP2C19, NIT1, FH, LPCAT4, GANAB, RBKS, TMLHE, BCO1, ALDH4A1, BCKDK, MTM1, GPI, CES2, ACHE, ASPH, GATM, HSD17B12, GALNT1, MTHFD2L, CPOX, GSTM4, CYB561D1, TPST1, URAD, FIG4, GCNT3, QPCTL, ENPP6, BCKDHA, CHIA, NGLY1, HSD17B10, DPH7, POLR1A, ALG5, CLP1, HR, GOT1, KMT5A, PIKFYVE, CH25H, NUDT12, DUT, NUDT10, HAO1, ADPGK, PAICS, ABHD5, BBOX1, ADH5, INPP4A, MECR, NADK, PGLYRP2, ACSBG1, GAD1, ALDH7A1, MPO, B4GALT5, KAT2B, CHAT, UROD, POR, XXYLT1, GAL3ST1, TMT1B, TRIT1, PRDX6, KMO, SOD1, IDI1, GCLC, DOT1L, DNMT3A, PLOD1, PM20D2, RPIA, C1GALT1, INPP5A, NAGLU, ACADSB, BCO2, UCK1, PIGL, ALG9, AADAT, ADAT1, GLS, GFER, PGAM1, METTL4, FNTA, NDST1, ACMSD, DCK, APIP, ETHE1, SHMT1, GXYLT1, MGAT2, FDPS, LRAT, KYAT1, MGAT4A, DECR2, DLST, CMPK2, SIRT1, ADH1B, CNDP2, DHPS, NUDT2, GCH1, DHFR2, AMACR, ALG1, NSD3, SMYD5, LPCAT1, DNTT, UGCG, PAM, APRT, ADPRH, DCP1A, UPB1, METTL16, BLVRA, EXTL2, PAPSS1, PLK1, ABHD10, CERS1, HDDC2, DPM1, FAHD1, DDO, ADSL, XYLT1, RIDA, CYP4F22, MOCS3, OAS1, ACOX1, CYP19A1, PLPP1, CHST1, PIP5K1A, ENTPD4, ALOX12, QPRT, HPSE, CEL, ACY1, CYP4Z1, KDM6A, NAGA, NAPRT, LCMT2, ASL, AKR1B15, CTPS1, PTGES2, P4HA1, BCAT1, ECHS1, COQ3, ALDH1A1, CYP7B1, AKR1C4, PGM2L1, AOC2, POFUT1

Column: 13073_2025_1573_MOESM1_ESM.xlsx-Table_S2-Unnamed_4
Genes (389): PDE1A, PFKM, CBR3, AK4, CDK13, CERS3, GYG1, ELOVL2, EPHX2, MAN2A2, CYP1A2, H6PD, IMPA2, PKLR, CROT, ACYP2, GFPT2, FNTB, GLUD2, POLR1B, CHST7, TPH2, PIP5K1B, GAD2, PRKACB, EIF2S3, KDM5B, PADI2, ACSL1, FUCA1, TYW1, KMT5B, MTPAP, DNM1, ENPP7, ALDH1L2, NUDT22, TBXAS1, ACSBG2, CERK, SLC27A2, ASPG, KDM2B, CYP11B2, ACVR1C, AKR1B1, FUT5, CYB561D2, UPP2, CHAC2, NADK2, ALDH1A2, LPIN2, ALDH9A1, BRSK1, KYAT3, NUS1, DUOX2, CYP4F11, IP6K3, MAP2K2, CYP3A4, NMRK2, ALDH1B1, PDXP, LPCAT2, PM20D1, CEL, ALOXE3, ITPKB, CBR4, PGM2, NDUFS2, SDSL, PDSS1, SIRT2, PRDM9, ALAS1, SDHB, SHMT2, NAT2, SEPHS2, BLVRB, SRD5A1, GMPR2, KDM4B, GCNT3, MOGAT1, SULT2A1, CHST12, P3H2, SOD3, AMY1B, ABHD2, CRYZ, GLS2, QPCT, MTHFD1L, HMGCS2, BAAT, PIK3C2B, PYGL, PRMT9, SELENOI, INPP5E, SUCLA2, TUT4, HK1, DHFR, MAT2A, SPTLC2, PYCR2, GNPDA2, PPA1, MICAL2, ART3, GGPS1, LPO, STT3B, SULT1A2, GPT2, IKBKB, CDK11B, PDP2, MAN2B2, GPCPD1, METTL3, HSD17B7, PCBD1, NDST2, GGT5, MT-CO2, DGKA, RDH5, DTWD2, GK3, GOT1, CD38, PDK2, BCKDHB, POFUT2, SPHK2, GCNT2, FBP2, ACAA1, NUDT13, TPST2, HAS2, NEU2, MAN1A1, HMOX2, CPT1B, HS3ST4, LIPE, OLAH, ENTPD3, PNKP, DDAH2, ECHS1, AKR1C1, CDS2, AHCY, KMT2B, CEMIP, ADH4, INPP5K, PON2, PRDX2, ACOX3, AWAT2, DIO2, GXYLT2, CYB5R2, HSD17B2, MAOB, KMT5C, FAR2, GRK3, TXNRD1, UCK2, MCCC2, PLCB1, PTRH2, ALKBH4, PCCB, CSGALNACT2, MGAT4B, KDM6B, NMNAT2, SGMS2, EZH2, PFKFB2, GAA, PLPP4, SETDB2, PCK2, MBOAT1, DGAT1, EHHADH, PTGS2, OXCT2, KDM1B, SCD, PTGES, CYP7A1, PGK2, PHKG2, HTD2, ENO1, PDE4A, AK2, CTPS2, CDY1, TKTL2, EXTL3, PIP4K2B, SETD3, AKR1C3, PIP4P2, NT5C3B, IVD, PARP2, NMT2, PCYT1B, AKR1B10, SAT1, ZDHHC11, DEGS2, MGAT5B, GOT2, MTMR1, ACSS2, PDE6G, VKORC1L1, BDH2, ALDOB, CYP4A11, EXT2, PPIP5K2, CDA, B4GALT6, NSD2, INPP5B, CHPF, B3GALT2, PLK2, CYP2C19, AKR1B15, KL, HAO2, FHIT, CSF1R, DGUOK, COLGALT2, ARG2, ADA, IDH2, MTHFD2, GPAT2, PRMT2, DGAT2, ACSM2B, TPTE2, CES1, TRMT2B, FARSB, HS3ST3B1, IMPDH2, ACACB, B3GNT3, NAALAD2, TGM1, BCAT2, CHSY1, PRKAA2, FASN, OSGEPL1, HMGCL, ACOT8, RIMKLB, PTDSS2, ADCY2, MFNG, IDI2, GALNT2, OGDHL, CERS6, CMPK1, GADL1, OGT, OAS2, LOXL3, MTAP, CA2, AKR1C4, ABL2, SCP2, KDM3A, GYS2, PI4K2B, PLOD2, HSD3B2, FUT4, PANK2, TK2, LPCAT1, PTGDS, PON3, NUDT11, ENPP1, PRKCB, MYLK3, CYP4F3, LBR, GLYATL1B, PDHA1, RPE, OXSM, HACD2, ACO2, SOAT2, AKR1C2, PLD2, B4GALT2, ABHD17B, PNP, PIK3C2A, DECR1, ENTPD4, PRKG2, PAPSS2, CKM, CES2, CHPT1, B4GALNT4, CA13, FAAH2, FUT2, VNN2, AMPD2, ME1, SLC27A5, DCT, GAPDH, LIG3, DCP1B, ADH1C, POMT2, PRPS2, CHST3, ACER2, SMYD1, PGAM2, CHIT1, DNMT3B, NOS2, ALG10B, GPD1, CHKB, FXN, UGT1A1, GSTO2, GLYATL2, B3GAT2, PRODH, P4HA2, ALPI, NUDT5, INPP4B, QSOX1, MSRB2, SUCLG2, ALDH3B1, HSD17B10, RRM2B, ALOX15, DCLRE1B, LTC4S, CLK2, EHMT1, XYLT2, B4GALT3, MTHFD2L, AGXT2, MAP3K11, GRK7, AOC3, PMM2, PNCK

Column: 13073_2025_1573_MOESM1_ESM.xlsx-Table_S2-Unnamed_5
Genes (208): CPT1C, ESD, LACC1, DHDH, TUT7, TGM2, ALPG, TMTC1, RFNG, ACAA1, NDST3, PDE4B, CDK10, MAP2K3, PAFAH1B2, CYB561A3, AKR1B1, FTH1, SRR, MGST2, PIP5K1C, SULT2B1, MTHFD2, EIF5B, RRM2, AKR1B15, PLOD3, B4GALT4, PHF8, ADH6, LPIN3, PDE11A, ACSM1, PFKFB3, CYP7B1, LPCAT2, PADI3, PLA2G4A, ACSM3, AK5, PRKD1, DPEP1, FARS2, EXTL1, MT-CO3, MOGAT3, SMPD3, INPP5K, PYCR3, PLK3, B3GNT4, PRMT3, ACVRL1, GLYATL3, SAT2, PI4KA, HSD17B3, CAMK1D, CES3, MOGAT2, HS3ST5, DGAT2, OCRL, DGKB, MYLK, ENTPD5, CLK3, CYP4F11, CA14, MGAM, OAS3, SETD2, ADCY3, ENTPD8, ALOX15B, HAS3, PFKP, CHPF, CYB5R3, CHST13, MAP3K12, IL18RAP, UTY, SRD5A2, PDE1B, PON3, PANK3, LOX, ACSF2, B4GALT3, HSD17B8, MGAT4C, PTGES3, NUDT9, SETMAR, CERS4, PRDM9, ACAA2, PIK3C2G, TAMM41, ALDH3A2, CYP1B1, PGAM4, GOT2, TENT4B, PLPP5, GK5, ENO3, SULT1A3, ADH7, KMT5C, DNMT1, NUDT4B, ACSS3, EHMT2, TNKS, SIRT3, ETNK1, P4HA3, MICAL3, MTMR2, MBOAT2, AKR1C4, ITPKC, GPAT3, UCKL1, GCNT4, NDUFS3, NDUFAF7, SPTLC3, ALDOC, PLCB2, LHPP, MAN1A2, INPP5E, SOD2, PIP4K2C, DDR1, ZDHHC12, KDM3B, ENPP3, ECI1, SMYD2, CHSY3, CHST6, AMPD3, PRDX3, ART4, MAN2C1, PDK3, CYP4A22, GALNT3, ENTPD7, HADH, ABHD6, ACSL1, EHHADH, SUV39H1, HACD3, DNM2, UGT1A3, MSRB3, ABHD17C, ACAT1, KDM4C, ALDH1A3, PTRH1, PIK3CA, ELOVL3, IKBKE, FUT5, HSD17B1, AKR1C3, ACER3, PDHB, TKT, PYGM, LIG4, QSOX2, PRKACG, HYAL1, LIPA, CDY2A, PRPS1L1, TNK2, P3H3, NOS3, FMO5, POLR2A, NEU3, AMY1C, NMNAT3, CDK1, KDM5C, DHRS4, INPP5F, TXNRD2, ACSL3, KYAT1, BRSK2, MAOA, CKMT2, KMT2C, DHRS11, B3GAT3, FMO3, HK2, DCP2

Column: 13073_2025_1573_MOESM1_ESM.xlsx-Table_S2-Unnamed_6
Genes (123): PDE5A, CERS5, ADH7, KDM5D, INPP5K, OCRL, KDM4D, TMTC2, ETNK2, DDR2, MAN1B1, DHRS3, NDST4, ACAA2, SMPD4, KDM7A, MAOB, CYB5R4, BAZ1B, GSK3A, ASAH1, TENT4A, CA1, KMT2D, PLCB3, HS3ST6, B4GALT4, CYP2S1, PRUNE1, FUT6, PIP5KL1, RIOX1, CDK12, CLOCK, ACVR1, PRDM6, ACSL3, ADCY4, HYAL2, PDE1C, NTPCR, HK3, PRDX4, SIRT4, IL18R1, PIK3CG, SULT1A4, ACSL4, MAP3K13, TNKS2, CES5A, ART5, CKMT1A, ZDHHC13, TXNRD3, ABHD16A, PI4KB, GK, ACSS3, GPAT4, MOGAT3, HSD17B6, PTRHD1, SUV39H2, PDK4, FTMT, TGM6, DNM3, CYBRD1, BPGM, MGST3, PLA2G4B, CAMK1G, CYP4F11, INPP5J, NDUFS7, NUDT3, CPT2, PRMT6, DHRS9, PLPP1, CHSY3, DIP2A, MECOM, SMYD3, CLK4, ECI2, PDE4C, KYAT3, POLR2B, PIK3CB, CYP4V2, PIK3C3, NEU4, AK6, PRKD2, AKR1C4, PLK4, CDK7, ENTPD6, NUDT16, MICAL1, AKR1B1, AMY2B, ABHD10, MBLAC2, PAFAH1B3, UGT1A4, ITPA, ELOVL4, DGKD, ALDH3B2, ENO2, MAP2K4, SETD5, GALNT4, ALPL, LCLAT1, HACD4, PADI4, MTMR3, LPCAT3, PFKFB4

Column: 13073_2025_1573_MOESM1_ESM.xlsx-Table_S2-Unnamed_7
Genes (79): IL1RAP, PHF8, NUDT15, HSD17B10, DHRS9, OPA1, GSK3B, MAP2K5, PLPP2, ADH5, ACSL5, POLR3A, TIGAR, ALOXE3, PRMT8, DHRS7C, INPP5D, NDUFS8, OCRL, PLA2G4C, PRKD3, PLCB4, GCK, BLK, RDH10, DGKE, PIK3CD, EP300, CYB5R5, PDE2A, PRDM16, MTMR6, SULT1B1, KDM4E, MAP3K14, CDK8, ALDH7A1, ADCY5, HSD17B7, EGFR, FUT9, AMHR2, MBOAT2, SMPD2, CDK13, CYP4V2, PADI6, CA2, UGT1A5, ZDHHC14, SETD1A, PAFAH2, LYPLA1, TGM3, HEPHL1, ACSL4, LIPE, HSD17B6, ELOVL5, GALNT5, TMTC3, PDE6A, ACSM1, NUDT4, CAMK2A, PDE4D, HSD17B11, SIRT6, PIK3CA, MAN1C1, DSTYK, AMY2A, ASAH2, PRDX5, PAPOLA, AK7, HYAL3, PRDM9, LPCAT1

Column: 13073_2025_1573_MOESM1_ESM.xlsx-Table_S2-Unnamed_8
Genes (58): SIRT7, PAPOLB, HYAL4, INPPL1, PDE7A, CA3, NDUFV1, POLR3B, ALDH9A1, ADCY6, PLCD1, PRKCD, SETD1B, CARM1, MAP3K15, LYPLA2, CSNK1D, CDK9, PLA2G15, MGLL, NAAA, MAP2K6, PDE6B, RDH16, ACSL5, INPP5D, ACSL6, EPHA1, MCM3AP, SETD5, AK8, LPCAT2, SULT1C2, TMTC4, PDE3A, GALNT6, TGM4, ZDHHC15, CAMK2B, PIK3CD, MTMR8, PIK3CG, DGKG, LPCAT1, ACSM3, ELOVL6, PTGIS, ACVR2A, PLPP3, HSD17B12, PLA2G7, DYRK1A, IL1R1, CDK14, BMX, UGT1A6, RDH11, HSD17B6

Column: 13073_2025_1573_MOESM1_ESM.xlsx-Table_S2-Unnamed_9
Genes (48): MAP2K7, SPAM1, PDE7B, PAPOLG, RDH12, EPHA2, CA4, LPCAT2, PIK3CG, HAT1, PLB1, RDH5, TGM5, PLCD3, CDK15, GALNT7, TBXAS1, MAP3K1, SLC27A1, ZDHHC16, DYRK1B, PDE6C, MARK1, SETD4, PRDX6, DYRK1A, ACVR2B, PLPP4, ALDH2, BTK, ACSL6, IL33R, DGKH, PRKCE, RDH16, SYNJ1, CAMK2D, HSD17B10, PDE3B, SULT1C3, METTL23, ADCY7, ELOVL7, UGT1A7, LYPLAL1, ACSM4, NDUFV2, HSD17B14

Column: 13073_2025_1573_MOESM1_ESM.xlsx-Table_S2-Unnamed_10
Genes (38): CSK, HSD17B1, MARK2, TGM7, SYNJ2, ACSM5, MAP3K20, CAMK2G, SLC27A2, DGKI, CA5A, DYRK2, SDR16C5, EPHA3, MT-ND1, RDH13, PDE8A, PNPLA6, UGT1A8, PBK, PLPP5, ZDHHC17, TUT1, PRKCG, PDE9A, ADCY8, CDK16, SLC27A1, KAT2A, RDH16, AGPAT1, IL36R, BMPR2, SETD7, SULT1C4, PPT1, GALNT8, PLCD4

Column: 13073_2025_1573_MOESM1_ESM.xlsx-Table_S2-Unnamed_11
Genes (29): SLC27A2, MT-ND2, EPHA4, HSD17B2, ADCY9, CDK17, IL1RAPL1, KAT2B, CA5B, ZDHHC18, UGT1A9, AGPAT2, RDH5, PLCE1, SLC27A3, GALNT9, TENT5A, PDE8B, ACSM6, DYRK3, EIF2AK2, RDH14, PHKG1, MAP3K21, BMPR1A, PNPLA7, PRKCI, CAMK4, DGKK

Column: 13073_2025_1573_MOESM1_ESM.xlsx-Table_S2-Unnamed_12
Genes (25): TENT5B, DYRK4, HSD17B3, CDK18, SLC27A3, MT-ND3, EPHA5, ADCY10, DGKQ, UGT2A1, BMPR1B, PLCG1, RDH8, KAT5, CAMKK1, ZDHHC19, CA6, MAP3K2, AGPAT3, IL1RAPL2, PRKCH, PNPLA8, PTK2, SLC27A4, GALNT10

Column: 13073_2025_1573_MOESM1_ESM.xlsx-Table_S2-Unnamed_13
Genes (23): AGPAT4, DGKZ, TENT5C, CAMKK2, PTK2B, HSD17B7, SLC27A6, PLA2G6, GALNT11, SLC27A4, TESK1, KAT6A, MAP3K3, MT-ND4L, PRKCQ, SARM1, UGT2A2, CDK19, EPHA6, ZDHHC20, CA7, TGFBR1, PLCG2

Column: 13073_2025_1573_MOESM1_ESM.xlsx-Table_S2-Unnamed_14
Genes (18): MT-ND4, MAP3K4, SLC27A5, TGFBR2, GALNT12, AGPAT5, EPHA7, KAT6B, PLCH1, TENT5D, CA9, FER, TESK2, ZDHHC21, PRKCZ, CDK1, UGT2A3, HSD17B8

Column: 13073_2025_1573_MOESM1_ESM.xlsx-Table_S2-Unnamed_15
Genes (15): CDK20, PKN1, GALNT13, PLCH2, SLC27A6, PNPLA3, DHRS11, MT-ND5, EPHA8, ZDHHC22, MAP3K5, UGT2B4, FES, KAT7, TTK

Column: 13073_2025_1573_MOESM1_ESM.xlsx-Table_S2-Unnamed_16
Genes (12): ZDHHC23, HSD17B6, GALNT14, KAT8, UGT2B7, EPHA10, PLCZ1, MAP3K6, CDK2, PKN2, MT-ND6, FGR

Column: 13073_2025_1573_MOESM1_ESM.xlsx-Table_S2-Unnamed_17
Genes (10): ZDHHC24, PKN3, HSD17B10, MAP3K7, CDK3, UGT3A1, GALNT15, NAA60, EPHB1, FRK

Column: 13073_2025_1573_MOESM1_ESM.xlsx-Table_S2-Unnamed_18
Genes (8): NCOA1, ZDHHC1, UGT3A2, MAP3K8, FYN, EPHB2, GALNT16, CDK4

Column: 13073_2025_1573_MOESM1_ESM.xlsx-Table_S2-Unnamed_19
Genes (8): NCOA3, EPHB3, CDK6, UGT2B10, MAP3K9, ZDHHC2, GALNT17, HCK

Column: 13073_2025_1573_MOESM1_ESM.xlsx-Table_S2-Unnamed_20
Genes (7): TAF1, ITK, CDK7, UGT2B11, ZDHHC3, EPHB4, GALNT18

Column: 13073_2025_1573_MOESM1_ESM.xlsx-Table_S2-Unnamed_21
Genes (7): UGT2B15, GALNTL6, GTF2B, ERBB2, ZDHHC4, JAK1, CDK8

Column: 13073_2025_1573_MOESM1_ESM.xlsx-Table_S2-Unnamed_22
Genes (6): ZDHHC5, UGT2B17, JAK2, ERBB3, GTF3C4, CDK9

Column: 13073_2025_1573_MOESM1_ESM.xlsx-Table_S2-Unnamed_23
Genes (5): ERBB4, ZDHHC6, UGT2B28, JAK3, CDKL1

Column: 13073_2025_1573_MOESM1_ESM.xlsx-TableS3-Unnamed_3
Genes (134): ACY1, GNPDA1, FUT2, PDXP, PCYT1A, SHMT2, ALDOA, ACOX1, PGLS, EZH2, PDK1, ALDH9A1, PTDSS1, MTHFD2, HMGCS1, ENPP4, PHKG2, FASN, B4GALT5, CRAT, NADK, TUT7, CEPT1, PGM2, ACO2, IMPDH1, HSD17B10, NT5C3A, ETNK1, TPH2, GSTO1, CERS2, ALDH1B1, PDHA1, DHFR, ASRGL1, NUDT5, NUDT22, CERS6, GPT2, NMRK2, SLC27A2, CDS1, GYS1, EXT2, MCCC1, SETDB1, BCKDHA, TPST2, PANK1, METTL18, PDE3B, PCK2, SAT1, SCD, UPP1, NOS2, GLS, MGST3, HSD3B1, SOAT1, FOLH1, RIMKLA, BDH1, ECHS1, ARG1, TPTE2, SPHK1, AKR1B15, MTHFD1, DEGS1, EHMT2, HAO1, HMGCL, ADH7, OGT, CYP4F3, DHDH, OXCT2, ACACA, ALDH3B1, MFNG, LBR, AK3, GRK2, PRDM9, INPP4A, ALDH1L2, AHCY, RDH16, UCK2, CYB561A3, CYP4A22, EPHX3, DDAH1, PIK3CG, CBR3, B3GALT2, PCBD1, PDP1, AGXT, ACOT8, ALAS1, MAN2B1, GYG1, AADAT, ME1, TK1, ACY3, NSD2, CDA, LPCAT1, GUSB, BCAT1, CLP1, MIF, PRMT5, PGK1, PTGS1, POFUT1, DCK, ITPKA, PARP1, CYP2C19, GGT1, PON2, ALOX12, PCCB, HS3ST5, CSGALNACT2, ACSS1, AKR1C4, ABHD2, CYP2J2

Column: 13073_2025_1573_MOESM1_ESM.xlsx-TableS3-Unnamed_4
Genes (97): HMGCS2, BCKDHB, BCAT2, PM20D1, NADK2, ALAS2, MTHFD2L, OXCT1, EOGT, KL, PHKG1, AK4, PGK2, EZH1, LPCAT2, DHFR2, TPST1, CYP2C9, NUDT14, NAALAD2, INPP4B, NUDT18, CYP4F2, ALDH1A1, CERS3, SOAT2, PCBD2, GNPDA2, SLC27A5, GRK3, GPT, B3GALT1, CSGALNACT1, KYAT3, ACACB, ME3, ACOX3, ACO1, LIPE, SETD3, ALDH1L1, MCCC2, NMRK1, DEGS2, ALDH3A1, ALOX15, H6PD, SHMT1, FHIT, AHCYL2, TM7SF2, CROT, PHOSPHO2, FUT1, PTEN, POFUT2, TPH1, DDAH2, PNKP, CERS5, CDADC1, PDP2, ASPG, TK2, EXT1, DCT, IMPDH2, CHPT1, SCD5, HAO2, EPHX2, PCCA, CBR4, PGM1, AGXT2, GSTO2, GGT5, HSD3B2, GYS2, ALOXE3, B4GALT6, PCYT1B, GYG2, RIMKLB, RDH5, NT5C3B, PCK1, BDH2, GLS2, PTGS2, HTD2, SETDB2, ARG2, HMGCLL1, SPHK2, UPP2, PTDSS2

Column: 13073_2025_1573_MOESM1_ESM.xlsx-TableS4-Unnamed_3
Genes (124): IVD, KYAT3, DTWD2, OGT, CSGALNACT2, ITPKA, DGAT1, SOD1, PDK1, GUSB, MIF, ARG1, SCD, ALG10B, GPAT4, ACSM1, LACC1, MTM1, CEPT1, NADK, HSD17B7, CRYZ, ACSS1, GPD1L, AKR1C4, CDS1, PYGL, GLS2, AK3, HMGCL, TPTE2, GMPR2, AKR1A1, CSAD, PCYT1A, ALOX12, ME1, MTHFD1, DCK, RIMKLA, PRKAA2, CHKB, TPST2, IMPDH1, IP6K3, PDE3B, UPP1, GLUD1, DHDDS, ACO2, GSTO1, PLD2, DDAH1, CERS2, B3GALT2, OSGEPL1, SOAT1, CHAC2, MCCC2, MTHFD2, PCK2, GCNT3, UCKL1, FUT2, NT5C3A, ART1, BDH1, GLYATL3, PGLS, CDA, SLC27A2, PCCB, OXCT2, PHKG2, PTGS1, FASN, ASRGL1, PON1, GPT2, RDH16, NMT1, PIP4P1, CBR4, HS3ST5, B3GAT3, PAPSS2, SHMT2, ALDH9A1, ALDH1L2, ACACA, ALDH3B1, NMNAT1, GGT1, GYG1, ABHD2, SUCLG2, CES5A, DHDH, HMGCS1, PFKL, TYW1, INPP5F, ALDOA, ENPP4, SETDB1, GRK2, HPGDS, ALAS1, PGM2, PDP2, AGK, TK1, ACY1, BCKDHA, SULT2B1, SAT1, TM7SF2, PRMT5, EZH2, SEPHS2, METTL18, EPX, LPCAT1, CA2

Column: 13073_2025_1573_MOESM1_ESM.xlsx-TableS4-Unnamed_4
Genes (98): EZH1, PON3, DCT, SLC27A5, GRK3, NUS1, GMPR, DDAH2, GLS, PTEN, HMGCLL1, TYW1B, PM20D1, TK2, GPT, ACO1, NADK2, ME3, MTAP, PCYT1B, FUT1, CHKA, ALDH3A1, GGT5, ACADS, SUCLG1, H6PD, PAPSS1, OSGEP, LPCAT2, GADL1, PRKAA1, SCD5, BDH2, CERK, PLD1, LIPE, ALG10, CDADC1, PCK1, TP53I3, DTWD1, AKR1B1, OLAH, GYG2, AADAT, CA1, LPO, B3GALT1, PGM1, PDP1, UPP2, CERS3, NT5C3B, NMT2, KL, SOAT2, ASPG, SETD3, CBR3, OXCT1, IMPDH2, PCCA, PHKG1, GPD1, RIMKLB, IP6K1, ALDH1A1, PIP4P2, MTHFD2L, GLUD2, TPST1, CSGALNACT1, PTGS2, RDH5, ALDH1L1, SETDB2, HMGCS2, GCNT2, DGUOK, ARG2, EOGT, AK4, FHIT, SHMT1, BCKDHB, CHAC1, PTGDS, CHPT1, ALOX15, LBR, ACSL1, ACACB, KYAT1, SEPHS1, MCCC1, GSTO2, ALAS2

Column: 13073_2025_1573_MOESM1_ESM.xlsx-TableS5-Unnamed_3
Genes (121): GPD1L, UCKL1, CYP2J2, MAN2A1, ENPP4, TK1, DTWD2, ASRGL1, SETDB1, SHMT2, B3GAT3, CDS1, CERS2, HSD17B10, GYG1, ACOT8, ITPKA, GPT2, ALDH9A1, HPGDS, PIP4P1, MICAL1, CEPT1, OSGEPL1, GLS2, GSTO1, ME1, MTHFD1, DHDDS, NT5C3A, MIF, AKR1C4, RDH16, HAO1, HSD17B3, ALDH1L2, SAT1, UPP1, NMT1, GCNT3, EPHX3, PGLS, PRMT5, LACC1, GUSB, ARG1, DHDH, DCK, CSAD, TUT7, PRKAA2, PDP1, BDH1, CES5A, KYAT3, ACO2, ACACA, AK3, ALDOA, HS3ST5, ALOX15, TPTE2, IMPDH1, IP6K3, HSD17B7, GLYATL3, NMRK2, PON2, PAPSS2, ABHD2, GRK2, GYS1, SOAT1, CSGALNACT2, RIMKLA, PHKG2, TYW1, GNPDA1, METTL18, PRKG2, SOD1, OXCT2, CYP11B2, SCD, HMGCS1, PCCB, TRMT2B, B4GALT5, MTHFD2, ACY1, PCYT1A, PTGS1, EPX, CDA, GLUD1, EZH2, B3GALT2, IVD, BCKDHA, ALDH3B1, FASN, SLC27A2, GGT1, PCK2, HMGCL, ACYP1, ECHS1, AMY2A, PDE3B, MCCC2, ALAS1, CRYZ, PYGL, CHKB, TPST2, ACSS1, SUCLG2, ART1, PGM2, LPCAT1, GPAT4
